Paper: PMC2669095
Gene lists read by software from the paper's tables and supplementary files (Rummagene). Names were converted to human gene symbols, whatever the organism studied; row order is not kept.

Column: 1755-8166-2-9-S1.doc-0-Locus_name
Caption: This region contains 28 obvious gene-like items (see Additional file **1**)  Additional file 1Table 2. 28 obvious gene-like items  Click here for file
Genes (15): LZTR1, SNAP29, SERPIND1, P2RX6, TOP3B, YPEL1, AIFM3, PPM1F, SLC7A4, CRKL, THAP7, CCDC116, PPIL2, SDF2L1, MAPK1
